Paper: PMC9974099
Source: Rummagene, which extracts columns of genes from supplementary tables. Genes are given as human symbols even where the study used another organism, and not in the table's order.

Column: jci-133-147087-s013.xlsx-Receptor_GBM__ligand_GSC-Supplemental_Table_3_GSC-CAF_receptor-ligand_interactions_documented_by_RNA-seq_results; jci-133-147087-s013.xlsx-Receptor_GSC__ligand_GBM-Receptor_expressed_in_GSC
Caption: Supplemental table 3
Genes (106): EPOR, TNFRSF6B, TNFRSF11B, EPHA8, IL2RB, TNFRSF10D, IL11RA, LIFR, TNFRSF4, NOTCH1, IL2RA, FLT4, EPHA7, ACVR2B, EPHA3, ACVR1B, TNFRSF10C, ACVR1, AMHR2, CD4, IFNAR1, EPHA2, MPL, IL2RG, PTPRB, EPHA5, IL7R, NOTCH2, EPHB3, TGFBR3, TNFRSF1B, TNFRSF14, INSR, PTPRZ1, CSF2RA, TNFRSF18, CSF1R, TGFBR1, CNTFR, FGFR3, LTBR, IL12RB2, IL1R2, EPHB2, ERBB3, MET, FGFR2, IGF1R, CSF3R, IL9R, NOTCH4, IL10RB, TNFRSF11A, PDGFRB, IL12RB1, BMPR1A, IGF2R, TNFRSF10B, MST1R, EPHB4, FGFR4, ERBB4, BMPR2, EGFR, IL5RA, LEPR, BMPR1B, IL18R1, EPHA4, EPHA1, IFNAR2, KDR, TEK, PDGFRA, NGFR, IL1R1, TNFRSF9, EPHB1, FLT1, IL4R, IFNGR2, NRP1, IFNGR1, IL13RA1, TNFRSF1A, NTRK1, NTRK3, FLT3, FGFR1, IL3RA, IL6ST, EPHB6, TGFBR2, NOTCH3, CSF2RB, TNFRSF10A, TNFRSF8, ERBB2, OSMR, CD44, IL18RAP, IL6R, IL13RA2, IL10RA, IL15RA, NTRK2

Column: jci-133-147087-s013.xlsx-Receptor_GBM__ligand_GSC-Unnamed_1; jci-133-147087-s013.xlsx-Receptor_GSC__ligand_GBM-Ligand_expressed_in_GBM_CAF
Caption: Supplemental table 3
Genes (148): BMP4, IFNA16, LAMC3, FGF7, IL1B, INHBC, PDGFA, IL3, ANGPT1, BDNF, COL4A5, THPO, FGF17, TGFB2, IFNA8, TNFSF10, IFNB1, FGF1, FLT3LG, TNFSF18, LAMA5, PDGFB, LAMB1, NTF3, LAMB2, FGF16, CSF1, INHA, LAMA2, FGF13, COL5A2, IL9, TNFSF14, BMP7, IL7, PGF, COL1A1, FGF8, IFNA7, SPP1, IFNA13, TNF, BMP5, FGF12, ANGPTL1, IL12A, IL15, BTC, JAG2, DLK1, FGF5, IFNA17, IFNG, TNFSF11, IL1RN, LTA, FGF6, EFNA2, COL3A1, IL4, ANGPT2, EFNB3, TNFSF8, EGF, IL18, FGF10, IL12B, FGF11, FGF14, INHBB, FN1, AMH, IL6, EPO, TNFSF4, IGF2, IL13, IFNA4, BMP15, TGFA, MDK, COL1A2, IGF1, IL11, IFNA5, BMP3, COL6A1, TGFB3, IFNA14, AREG, CSF2, EFNA4, VEGFD, IFNA10, IL10, COL5A3, FGF2, IL2, IL16, EFNB2, IFNW1, FGF3, COL4A1, LAMA4, DLL4, NRG1, IFNA21, EFNA5, CTF1, CSF3, CNTF, EREG, BMP10, COL6A2, VCAN, LAMC1, EFNA1, EFNB1, LTB, FGF18, DLL1, IFNA6, BMP6, IFNA1, FGF9, MST1, BMP2, LEP, IL5, INHBA, FGF4, FGF19, VEGFC, JAG1, LIF, DLL3, TNFSF9, PTN, OSM, HGF, COL4A2, TGFB1, IGFBP3, IL1A, EFNA3, INS, VEGFB, IFNA2
